Paper: PMC10022497 (part 1 of 2)
Gene lists read by software from the paper's tables and supplementary files (Rummagene). Names were converted to human gene symbols, whatever the organism studied; row order is not kept.

Column: Table2.XLSX-H69MIXvsH69INS_2FC_0_05P-Gene_Symbol
Genes (593): ABCC3 ABCC4 ABCC9 ABLIM3 ACO1 ACSS3 ACTA2 ACTG2 ADAM12 ADAMTS1 ADAMTS12 ADCYAP1 ADGRE5 ADM AHNAK AHNAK2 AHR AIG1 AKAP12 ALDH1L2 ALPK2 ANGPT1 ANO10 ANPEP ANTXR1 ANXA1 ANXA5 ANXA6 AOX1 APCDD1 APOBEC3C ARF4 ARHGAP24 ARHGAP6 ARL14EPL ARSB ASCC3 ASCL1 ASS1 ATF3 ATL3 ATP11A ATP2A3 ATP2B4 AXIN2 AXL BCLAF1 BDKRB1 BEX3 BGN BST1 C1S C2CD4A CALD1 CAMK2N1 CAPN2 CASP4 CASP8 CAV1 CAV2 CAVIN1 CCDC3 CCL2 CCN1 CCN2 CCNA1 CCND1 CCND2 CD109 CD151 CD4 CD44 CD55 CD59 CD68 CD9 CD99 CDH11 CDH23 CDK14 CDT1 CEACAM1 CEMIP2 CERCAM CFAP95 CFH CHGA CLCA4 CLDN1 CLMP CMTM7 CNN1 CNN2 CNTN2 COBLL1 COL11A1 COL12A1 COL1A1 COL1A2 COL21A1 COL4A1 COL5A1 COL5A2 COL6A1 COL6A2 COL6A3 COL8A1 COPZ2 CORO1A COTL1 COX7A1 CPA4 CPED1 CPNE4 CPVL CREB3L2 CRIM1 CRYAB CSRP1 CTSA CTSB CTSK CTSL CTSO CTSZ CXCL12 CXCL13 CYBRD1 CYP27A1 CYP7B1 DAB2 DAXX DCBLD1 DCBLD2 DCN DDAH1 DDIT3 DDR2 DGCR8 DIAPH2 DIPK1A DKK1 DKK3 DNAAF9 DRAM1 DSEL DTX3L DUSP3 DUSP5 DUSP6 DUSP8 DYNC1I1 ECM1 EDN1 EDNRA EFEMP1 EFEMP2 EGFR EGR1 EHD2 ELF3 ELK3 ELMO1 EMP1 EMP2 ENG ENPP1 EPAS1 EPB41L2 EPHA2 EPHX1 ERGIC1 ETV1 ETV4 ETV5 EXT1 F2RL2 F3 FAH FAM114A1 FAM180A FAM20C FAN1 FAP FAS FAT4 FBLN5 FBN1 FERMT2 FGF2 FGF5 FGF7 FGL2 FHL2 FILIP1L FKBP10 FKBP14 FLNC FMN1 FN1 FOSL1 FRMD3 FRMD6 FRZB FST FXYD5 GABARAPL1 GALNT10 GALNT5 GAS6 GASK1B GBP3 GLG1 GLIPR1 GNG12 GPNMB GPR3 GPR83 GPX1 GPX3 GPX8 GRAMD1B GREM1 GRIN3A GRPR GSTO1 GYG1 HACD1 HAS2 HDLBP HEATR5A HEBP1 HEG1 HERC4 HES1 HIRIP3 HK1 HLA-B HLA-C HLA-DMA HLA-E HPGD HSD11B1 HSPB6 HSPG2 HTR3A HTRA1 IER3 IFI16 IFIT3 IFITM1 IFITM2 IFITM3 IGF2BP2 IGFBP3 IGFBP4 IGFBP5 IGFBP6 IGFBP7 IL17RD IL1R1 IL1RAP IL6 IL6ST IL7R IQCN ITGA2 ITGA3 ITGA5 ITGAV ITGB1 ITGB5 ITGBL1 ITM2C ITPRID1 JAM2 JAM3 JCAD KCNJ8 KDELR3 KLF4 KLHL5 KRTAP1-5 LAMA2 LAMA4 LASP1 LAYN LBH LDAF1 LDOC1 LGALS1 LGALS3 LHFPL2 LHFPL6 LIPA LIPM LMNA LMO7 LOX LOXL1 LPAR1 LPCAT2 LPP LPXN LRP1 LRP10 LRRC17 LRRC8C LTBP1 LTBP2 LTO1 LUM LUZP2 LXN MAL MAP3K7CL MASP1 MBNL1 MCFD2 MCTP1 ME1 MEDAG MEP1B MFGE8 MFSD1 MGAM2 MGAT5 MGLL MMP1 MMP14 MMP19 MMP2 MMP3 MOB1B MOXD1 MRAS MSN MSRB2 MSRB3 MT1E MXRA8 MYL9 MYLK MYO1B MYOCD MYOF NABP1 NAV2 NBEAL1 NBPF19 NCEH1 NEXN NID2 NIPAL2 NLGN4Y NOS2 NPAS2 NPHP3 NPTN NRP1 NT5E NTF3 NTN4 NUP88 NUPR1 OLFM3 OLR1 OSMR OSR1 P3H2 P4HA2 PAG1 PALMD PAPPA PAPSS2 PAX4 PCDH19 PCYOX1 PDCD1LG2 PDE1C PDGFRA PDGFRB PEA15 PHYH PKIG PLAT PLAU PLEK2 PLEKHH2 PLOD1 PLPP3 PLPPR4 PLTP PLXDC2 PMP22 PON2 PPARD PPARG PPP2R2B PRAMEF8 PRDM1 PRELID2 PROCR PRR16 PRRG1 PRRX1 PRSS3 PSG1 PSG3 PSG4 PSG5 PSG6 PSG8 PSG9 PTGFR PTGR1 PTGS1 PTPN14 PXDC1 PXDN PYGL QSOX1 RAB19 RAB26 RAB34 RAB3B RALB RASGRF2 RBMS2 RBMS3 RBPMS RCN3 RECK REST RFLNB RGS4 RHOC RHOJ RIN2 RND3 RNF133 ROR2 RPS6KA2 RRAS RRBP1 RUNX1 RUSC2 S100A10 S100A11 S100A16 S100A3 SAMD12 SAMD9L SAT1 SCARA3 SDC1 SDC4 SELENOM SELENOP SELENOW SEMA3A SEMA3E SEMA5A SERPINB2 SERPINB6 SERPINB7 SERPINE1 SERPINE2 SERPING1 SERPINH1 SEZ6L SFRP1 SFXN3 SGIP1 SH3BGRL SH3BGRL3 SH3D19 SH3KBP1 SHC1 SIAE SLC14A1 SLC16A2 SLC16A4 SLC1A1 SLC25A37 SLC25A43 SLC2A14 SLC2A3 SLC39A8 SLC4A4 SMAD3 SMAGP SMURF2 SP100 SP110 SP140L SPARC SPATS2L SPOCD1 SPOCK1 SPRED1 SPRED2 SPRY1 SPRY2 SPRY4 SPTSSB SRGN SRPX2 SSPN STAMBPL1 STARD13 STAT1 STEAP2 STK17A STK3 STOM SULF1 SVEP1 SYDE1 TAGLN TAOK3 TBX4 TBX5 TCEAL8 TCEAL9 TENM4 TFF3 TFPI TFPI2 TGFB1 TGFB1I1 TGFBI TGFBR2 TGM2 THBS1 THBS2 THY1 TIMP1 TIMP3 TLR4 TMEM200A TMEM45A TMEM47 TMTC1 TNF TNFRSF10D TNFRSF11B TNFSF15 TNFSF4 TPM1 TPM2 TPM4 TPPP3 TRAM2 TRHDE TRIM22 TRIM34 TRIM55 TRIP10 TRPA1 TUBB6 UACA UBASH3B UBE2E2 UBE2L6 UGDH VAMP3 VCAM1 VCAN VCL VDR VEGFC VIM WASF3 WFDC1 WIPI1 WLS WNT5A WWC2 XYLT1 YAP1 YBX3 YES1 ZBTB38 ZC4H2 ZDHHC22 ZEB1 ZFP36L1 ZFPM2 ZKSCAN7 ZNF217 ZNF595 ZYX

Column: Table2.XLSX-DEG-Gene_Symbol
Genes (578): ABCC3 ABCC4 ABCC9 ABLIM3 ACO1 ACSS3 ACTA2 ACTG2 ADAM12 ADAMTS1 ADAMTS12 ADCYAP1 ADGRE5 ADM AHNAK AHNAK2 AHR AIG1 AKAP12 ALDH1L2 ALPK2 ANGPT1 ANO10 ANPEP ANTXR1 ANXA1 ANXA5 ANXA6 AOX1 APCDD1 APOBEC3C ARF4 ARHGAP24 ARHGAP6 ARL14EPL ARSB ASCL1 ASS1 ATF3 ATL3 ATP2A3 ATP2B4 AXIN2 AXL BDKRB1 BEX3 BGN BST1 C1S C2CD4A CALD1 CAMK2N1 CAPN2 CASP4 CASP8 CAV1 CAV2 CAVIN1 CCDC3 CCL2 CCN1 CCN2 CCNA1 CCND1 CCND2 CD109 CD151 CD4 CD44 CD55 CD59 CD68 CD9 CD99 CDH11 CDH23 CDK14 CDT1 CEACAM1 CEMIP2 CERCAM CFAP95 CFH CHGA CLCA4 CLDN1 CLMP CMTM7 CNN1 CNN2 CNTN2 COBLL1 COL11A1 COL12A1 COL1A1 COL1A2 COL21A1 COL4A1 COL5A1 COL5A2 COL6A1 COL6A2 COL6A3 COL8A1 COPZ2 CORO1A COTL1 COX7A1 CPA4 CPED1 CPVL CREB3L2 CRIM1 CRYAB CSRP1 CTSA CTSB CTSK CTSL CTSO CTSZ CXCL12 CXCL13 CYBRD1 CYP27A1 CYP7B1 DAB2 DCBLD1 DCBLD2 DCN DDAH1 DDIT3 DDR2 DIAPH2 DIPK1A DKK1 DKK3 DNAAF9 DRAM1 DSEL DTX3L DUSP3 DUSP5 DUSP6 DUSP8 DYNC1I1 ECM1 EDN1 EDNRA EFEMP1 EFEMP2 EGFR EGR1 EHD2 ELF3 ELK3 ELMO1 EMP1 EMP2 ENG ENPP1 EPAS1 EPB41L2 EPHA2 EPHX1 ERGIC1 ETV1 ETV4 ETV5 EXT1 F2RL2 F3 FAH FAM114A1 FAM180A FAN1 FAP FAS FAT4 FBLN5 FBN1 FERMT2 FGF2 FGF5 FGF7 FGL2 FHL2 FILIP1L FKBP10 FKBP14 FLNC FMN1 FN1 FOSL1 FRMD3 FRMD6 FRZB FST FXYD5 GABARAPL1 GALNT10 GALNT5 GAS6 GASK1B GBP3 GLG1 GLIPR1 GNG12 GPNMB GPR3 GPR83 GPX1 GPX3 GPX8 GRAMD1B GREM1 GRIN3A GRPR GSTO1 GYG1 HACD1 HAS2 HEATR5A HEBP1 HEG1 HERC4 HES1 HIRIP3 HK1 HLA-C HLA-DMA HLA-E HPGD HSD11B1 HSPB6 HSPG2 HTR3A HTRA1 IER3 IFI16 IFIT3 IFITM1 IFITM2 IFITM3 IGF2BP2 IGFBP3 IGFBP4 IGFBP5 IGFBP6 IGFBP7 IL17RD IL1R1 IL1RAP IL6 IL6ST IL7R IQCN ITGA2 ITGA3 ITGA5 ITGAV ITGB1 ITGB5 ITGBL1 ITM2C ITPRID1 JAM2 JAM3 JCAD KCNJ8 KDELR3 KLF4 KLHL5 KRTAP1-5 LAMA2 LAMA4 LASP1 LAYN LBH LDAF1 LDOC1 LGALS1 LGALS3 LHFPL2 LHFPL6 LIPA LIPM LMNA LMO7 LOX LOXL1 LPAR1 LPCAT2 LPP LPXN LRP1 LRP10 LRRC17 LRRC8C LTBP1 LTBP2 LUM LUZP2 LXN MAL MAP3K7CL MASP1 MBNL1 MCFD2 MCTP1 ME1 MEDAG MEP1B MFGE8 MFSD1 MGAM2 MGAT5 MGLL MMP1 MMP14 MMP19 MMP2 MMP3 MOB1B MOXD1 MRAS MSN MSRB2 MSRB3 MT1E MXRA8 MYL9 MYLK MYO1B MYOCD MYOF NABP1 NAV2 NBEAL1 NCEH1 NEXN NID2 NIPAL2 NLGN4Y NOS2 NPAS2 NPHP3 NPTN NRP1 NT5E NTF3 NTN4 NUPR1 OLFM3 OLR1 OSMR OSR1 P3H2 P4HA2 PAG1 PALMD PAPPA PAPSS2 PAX4 PCDH19 PCYOX1 PDCD1LG2 PDE1C PDGFRA PDGFRB PEA15 PHYH PKIG PLAT PLAU PLEK2 PLEKHH2 PLOD1 PLPP3 PLPPR4 PLTP PLXDC2 PMP22 PON2 PPARD PPARG PPP2R2B PRDM1 PRELID2 PROCR PRR16 PRRG1 PRRX1 PRSS3 PSG1 PSG3 PSG4 PSG5 PSG6 PSG8 PSG9 PTGFR PTGR1 PTGS1 PTPN14 PXDC1 PXDN PYGL QSOX1 RAB19 RAB26 RAB34 RAB3B RALB RASGRF2 RBMS2 RBMS3 RBPMS RCN3 RECK REST RFLNB RGS4 RHOC RHOJ RIN2 RND3 RNF133 ROR2 RPS6KA2 RRAS RRBP1 RUNX1 RUSC2 S100A10 S100A11 S100A16 S100A3 SAMD12 SAMD9L SAT1 SCARA3 SDC1 SDC4 SELENOM SELENOP SELENOW SEMA3A SEMA3E SEMA5A SERPINB2 SERPINB6 SERPINB7 SERPINE1 SERPINE2 SERPING1 SERPINH1 SEZ6L SFRP1 SFXN3 SGIP1 SH3BGRL SH3BGRL3 SH3D19 SH3KBP1 SHC1 SIAE SLC14A1 SLC16A2 SLC16A4 SLC1A1 SLC25A37 SLC25A43 SLC2A14 SLC2A3 SLC39A8 SLC4A4 SMAD3 SMAGP SMURF2 SP100 SP110 SP140L SPARC SPATS2L SPOCD1 SPOCK1 SPRED1 SPRED2 SPRY1 SPRY2 SPRY4 SPTSSB SRGN SRPX2 SSPN STAMBPL1 STARD13 STAT1 STEAP2 STK17A STK3 STOM SULF1 SVEP1 SYDE1 TAGLN TAOK3 TBX4 TBX5 TCEAL8 TCEAL9 TENM4 TFF3 TFPI TFPI2 TGFB1 TGFB1I1 TGFBI TGFBR2 TGM2 THBS1 THBS2 THY1 TIMP1 TIMP3 TLR4 TMEM200A TMEM45A TMEM47 TMTC1 TNFRSF10D TNFRSF11B TNFSF15 TNFSF4 TPM1 TPM2 TPM4 TPPP3 TRAM2 TRHDE TRIM22 TRIM34 TRIM55 TRIP10 TRPA1 TUBB6 UACA UBASH3B UBE2E2 UBE2L6 UGDH VAMP3 VCAM1 VCAN VCL VDR VEGFC VIM WASF3 WFDC1 WIPI1 WLS WNT5A WWC2 XYLT1 YAP1 YBX3 YES1 ZBTB38 ZC4H2 ZDHHC22 ZEB1 ZFP36L1 ZFPM2 ZNF217 ZNF595 ZYX

Column: Table2.XLSX-FDR_0_1-Gene_Symbol; Table2.XLSX-Gene_expression_for_heat-maps-Gene_Symbol
Genes (330): ABCC3 ABLIM3 ACO1 ACTA2 ACTG2 ADAMTS1 ADAMTS12 AHR AKAP12 ALPK2 ANGPT1 ANO10 ANPEP ANTXR1 ANXA5 ANXA6 APCDD1 APOBEC3C ASCL1 ATL3 ATP2B4 AXL BDKRB1 BEX3 BGN C1S C2CD4A CALD1 CAMK2N1 CAPN2 CASP4 CAV1 CAV2 CAVIN1 CCL2 CCN1 CCN2 CCND1 CD109 CD44 CD68 CD9 CDH11 CDK14 CERCAM CFH CHGA CLDN1 CLMP CNN1 CNN2 CNTN2 COL11A1 COL12A1 COL1A1 COL1A2 COL5A1 COL5A2 COL6A1 COL6A2 COL6A3 COPZ2 CPA4 CRIM1 CRYAB CSRP1 CTSB CTSZ CYBRD1 DAB2 DCBLD1 DCBLD2 DCN DDR2 DIAPH2 DKK1 DKK3 DNAAF9 DRAM1 DSEL DUSP5 DUSP6 ECM1 EDNRA EFEMP1 EFEMP2 EGFR EGR1 EHD2 ELF3 EMP2 ENG ENPP1 EPAS1 EPB41L2 EPHX1 ERGIC1 ETV4 ETV5 EXT1 F2RL2 F3 FAM114A1 FAM180A FAP FAS FAT4 FBLN5 FBN1 FERMT2 FGF2 FGF7 FHL2 FILIP1L FKBP14 FN1 FOSL1 FRZB FST FXYD5 GABARAPL1 GALNT5 GAS6 GBP3 GLIPR1 GNG12 GPX3 GPX8 GREM1 GRIN3A GRPR HACD1 HAS2 HEBP1 HERC4 HES1 HLA-E HTR3A HTRA1 IFI16 IFITM1 IFITM2 IFITM3 IGF2BP2 IGFBP3 IGFBP4 IGFBP7 IL17RD IL1RAP IL6 IL6ST IL7R ITGA2 ITGA3 ITGA5 ITGB1 ITGB5 ITGBL1 ITM2C JAM3 KDELR3 KLHL5 KRTAP1-5 LAMA2 LAYN LBH LDAF1 LGALS1 LIPA LMNA LMO7 LOX LOXL1 LPAR1 LPCAT2 LPP LRP1 LRP10 LRRC17 LTBP1 LTBP2 LUM LXN MBNL1 ME1 MFGE8 MFSD1 MMP1 MMP14 MMP2 MOXD1 MSN MSRB2 MSRB3 MXRA8 MYL9 MYLK MYO1B MYOF NABP1 NBEAL1 NEXN NID2 NPAS2 NPHP3 NRP1 NT5E NTN4 OLFM3 OSMR P3H2 P4HA2 PAPSS2 PCYOX1 PDCD1LG2 PDE1C PDGFRA PHYH PKIG PLAT PLPP3 PMP22 PRR16 PRRX1 PSG4 PSG5 PTGFR PTGR1 PTPN14 PXDC1 PXDN PYGL QSOX1 RAB3B RASGRF2 RBMS2 RBMS3 RBPMS RCN3 RECK REST RGS4 RHOC RIN2 RND3 ROR2 RRBP1 RUNX1 RUSC2 S100A10 S100A16 S100A3 SAMD9L SCARA3 SELENOM SEMA5A SERPINB2 SERPINB6 SERPINE1 SERPINE2 SERPING1 SERPINH1 SFRP1 SH3BGRL SH3BGRL3 SHC1 SLC16A4 SLC2A14 SLC2A3 SMURF2 SP100 SPARC SPATS2L SPOCD1 SPRED1 SPRY4 SPTSSB SRGN STARD13 STAT1 STK17A SULF1 TAGLN TBX4 TCEAL8 TCEAL9 TFF3 TFPI TGFB1 TGFBI TGFBR2 THBS1 THBS2 THY1 TIMP1 TIMP3 TLR4 TMEM200A TMEM45A TMEM47 TMTC1 TNFRSF10D TNFRSF11B TPM1 TPM2 TPM4 TRAM2 TRHDE TRIM22 TRIM55 TRIP10 UACA UBE2E2 UBE2L6 VCAN VCL VEGFC VIM WASF3 WIPI1 WLS WNT5A WWC2 YAP1 YBX3 ZDHHC22 ZEB1 ZFP36L1 ZFPM2 ZNF217

Column: Table2.XLSX-Top_10_genes-Unnamed_0
Genes (10): COL6A3 DCN FN1 IGFBP3 MFGE8 SERPINE1 SPARC TAGLN TGFBI VIM

Column: Table2.XLSX-ZEB1YAP1_genes_and_H69_genes-ZEB1_YAP1_activated
Genes (50): ADAMTS6 AJUBA AMOTL2 ANKRD1 ARHGAP24 AXL CAP2 CAVIN2 CCN1 CCN2 CDKN2C CENPF CRIM1 CSF2 DAB2 DDAH1 DLC1 DUSP1 ECT2 EDN1 EHD1 FLNA FRMD6 FSTL1 GADD45B GAS6 GLS ITGB2 LATS2 LHFPL6 LRRC8A MAP1B MARCKS MDFIC NRP1 PMP22 PTPN14 RHOBTB3 S100A10 SAMD4A SCHIP1 SERPINE1 SLC20A1 SLIT2 TGFB2 TGFBI TGM2 THBS1 TOP2A TRIM34

Column: Table2.XLSX-ZEB1YAP1_genes_and_H69_genes-H69_upregulated_genes
Genes (332): ABCC3 ABLIM3 ACO1 ACTA2 ACTG2 ADAMTS1 ADAMTS12 AHR AKAP12 ALPK2 ANGPT1 ANO10 ANPEP ANTXR1 ANXA5 ANXA6 APCDD1 APOBEC3C ATL3 ATP2B4 AXL BDKRB1 BEX3 BGN BLID C1S C2CD4A CALD1 CAMK2N1 CAPN2 CASP4 CAV1 CAV2 CAVIN1 CCL2 CCN1 CCN2 CCND1 CD109 CD44 CD68 CD9 CDH11 CDK14 CERCAM CFH CHGA CLDN1 CLMP CLU CNN1 CNN2 CNTN2 COL11A1 COL12A1 COL1A1 COL1A2 COL5A1 COL5A2 COL6A1 COL6A2 COL6A3 COPZ2 CPA4 CRIM1 CRYAB CSRP1 CTSB CTSZ CYBRD1 DAB2 DCBLD1 DCBLD2 DCN DDR2 DIAPH2 DKK1 DKK3 DNAAF9 DRAM1 DSEL DUSP5 DUSP6 ECM1 EDNRA EFEMP1 EFEMP2 EGFR EGR1 EHD2 EMP2 ENG ENPP1 EPAS1 EPB41L2 ERGIC1 ETV4 ETV5 EXT1 F2RL2 F3 FAM114A1 FAM180A FAP FAS FAT4 FBLN5 FBN1 FERMT2 FGF2 FGF7 FHL2 FILIP1L FKBP14 FN1 FOSL1 FRZB FST FSTL1 FXYD5 GABARAPL1 GALNT5 GAS6 GBP3 GLIPR1 GNG12 GPRC5A GPX3 GPX8 GREM1 GRIN3A GRPR HACD1 HAS2 HEBP1 HERC4 HES1 HLA-E HTRA1 IFI16 IFITM1 IFITM2 IFITM3 IGF2BP2 IGFBP3 IGFBP4 IGFBP7 IL17RD IL1RAP IL6 IL6ST IL7R ITGA2 ITGA3 ITGA5 ITGB1 ITGB5 ITGBL1 ITM2C JAM3 KDELR3 KLHL5 KRTAP1-5 LAMA2 LAYN LBH LDAF1 LGALS1 LIPA LMNA LMO7 LOX LOXL1 LPAR1 LPCAT2 LPP LRP1 LRP10 LRRC17 LTBP1 LTBP2 LUM LXN MBNL1 ME1 MFGE8 MFSD1 MMP1 MMP14 MMP2 MOXD1 MSN MSRB2 MSRB3 MVP MXRA8 MYL9 MYLK MYO1B MYOF NABP1 NBEAL1 NEXN NID2 NPAS2 NPC2 NPHP3 NRP1 NT5E NTN4 OLFM3 OSMR P3H2 P4HA2 PAPSS2 PCYOX1 PDCD1LG2 PDE1C PDGFRA PHYH PKIG PLAT PLPP3 PMP22 PRR16 PRRX1 PSG4 PSG5 PTGFR PTGR1 PTPN14 PXDC1 PXDN PYGL QSOX1 RAB3B RASGRF2 RBMS2 RBMS3 RBPMS RCN3 RECK REST RGS4 RHOC RIN2 RND3 ROR2 RRBP1 RUNX1 RUSC2 S100A10 S100A16 S100A3 SAMD9L SCARA3 SELENOM SEMA5A SERPINB2 SERPINB6 SERPINE1 SERPINE2 SERPING1 SERPINH1 SFRP1 SH3BGRL SH3BGRL3 SHC1 SLC16A3 SLC16A4 SLC2A14 SLC2A3 SMURF2 SP100 SPARC SPATS2L SPOCD1 SPRED1 SPRY4 SRGN STARD13 STAT1 STK17A SULF1 TAGLN TBX4 TCEAL8 TCEAL9 TFF3 TFPI TGFB1 TGFBI TGFBR2 THBS1 THBS2 THY1 TIMP1 TIMP3 TLR4 TMEM200A TMEM45A TMEM47 TMTC1 TNFRSF10D TNFRSF11B TPM1 TPM2 TPM4 TRAM2 TRHDE TRIM22 TRIM55 TRIP10 UACA UBE2E2 UBE2L6 VCAN VCL VEGFC VIM WASF3 WIPI1 WLS WNT5A WWC2 YAP1 YBX3 ZDHHC22 ZEB1 ZFP36L1 ZFPM2 ZNF217

Column: Table2.XLSX-Gene_expression_for_heat-maps-Cluster_1; Table2.XLSX-Gene_expression_for_heat-maps-Gene_Symbol_1
Genes (36): BGN CAV1 CCL2 CCN1 CCN2 CCND1 CD44 COL11A1 COL12A1 COL1A2 COL5A1 COL5A2 COL6A1 COL6A2 COL6A3 DCN EGFR FBN1 FGF2 IGFBP3 IL6 LOX LUM MMP1 MMP14 NID2 SERPINE1 SPARC TGFB1 TGFBI THBS1 THBS2 TIMP1 TIMP3 VCAN VEGFC

Column: Table2.XLSX-Gene_expression_for_heat-maps-Cluster_2; Table2.XLSX-Gene_expression_for_heat-maps-Gene_Symbol_2
Genes (22): ACTA2 ANXA5 CDH11 COL1A1 EFEMP2 EGR1 ENG FGF7 FN1 ITGA5 ITGB1 ITGB5 LOXL1 MMP2 SERPINH1 TGFBR2 THY1 TLR4 TNFRSF11B VIM WNT5A ZEB1

Column: Table10.XLSX-Sheet1-Gene_name
Genes (16): AXL CCN1 CCN2 CDH1 CDH2 FN1 GAPDH ITGA5 ITGB1 SNAI1 SNAI2 TWIST1 TWIST2 YAP1 ZEB1 ZEB2

Column: fmolb-10-1096326.nxml--Gene_Symbol
Genes (8): COL6A3 DCN IGFBP3 MFGE8 SPARC TAGLN TGFBI VIM

Column: Table4.XLSX-DEG-Gene_Symbol
Genes (378): ABCA8 ACP3 ACTA2 ADAMTS6 ADAMTS8 ADAMTS9 ADGRV1 ADH1B ADM AGR2 AHNAK2 AKR1C1 AKR1C2 AKR1C3 ALDH1A1 ALDH6A1 AMIGO2 AMPD3 ANGPT1 ANK2 ANKRD1 ANKRD29 ANO3 ANO4 ANXA3 AOX1 APCDD1 APOL1 AQP1 ARGFX ARHGAP20 ARHGAP24 ASNS ASS1 ATAD5 ATP8B4 AURKB AUTS2 AVPI1 BBS4 BCHE BDH2 BHLHE40 BIRC2 BIRC3 BLM BMP4 C11orf87 C1RL CABLES1 CACNB4 CALB1 CASS4 CASTOR2 CCDC34 CCDC88C CCL13 CCL26 CCNE2 CD24 CD274 CD36 CD82 CDC45 CDC6 CDH12 CDH2 CDNF CEMIP CEP128 CEP55 CHAC1 CHRNA3 CKMT1A CLDN1 CLEC3B CLIC3 CLSPN CNTN1 CNTNAP2 COL15A1 COL4A1 COL5A1 COL6A6 CORIN CPAP CRABP2 CREBRF CRYGN CSMD3 CTHRC1 CTPS1 CTSS CXCL10 CXCR4 CYB5D2 DAB2 DCX DDIT4 DDX11 DENND2A DGKB DLG2 DLX5 DNAI3 DNAJC9 DOCK4 DRD2 DSP DTNA DTWD1 E2F1 E2F7 EGR1 ELAVL2 ELAVL3 ELAVL4 ELMO1 ELN EPCAM EPHA5 EPHX1 ESCO2 ESRP1 EXOSC9 EYA1 F11R F2RL2 FABP7 FANCD2 FAXDC2 FEN1 FGL2 FHL1 FLVCR2 FSTL3 GABRG2 GAS2 GASK1B GBP2 GCNT4 GDAP1 GDF11 GGCT GINS1 GKAP1 GLRX GNG4 GSG1 GSTM2 H1-3 H1-5 H2AC11 H2AC14 H2AC4 H2AC8 H2BC14 H2BC17 H3C1 H3C10 H3C11 H3C2 H3C8 H4C1 H4C4 HACD4 HASPIN HBEGF HCFC1R1 HEBP1 HEPACAM2 HERC3 HES1 HEY2 HHIP HLA-DMA HMCN1 HMOX1 HPCAL1 ICA1 IER2 IER3 IL13RA2 IL18BP IL1B IL1R1 IL32 IL6R INHBA INSIG1 INSM1 IRAG1 ISL1 ITGA11 JAKMIP2 JCHAIN KCNE1 KCNJ2 KIF15 KIF18B KIF1C KIF26B KRTAP13-3 LCE2A LCE2B LCE2C LDAF1 LIF LMNB1 LPCAT1 LRIG3 LRRC31 LRRN3 LSAMP MAL2 MAN1C1 MANSC1 MAOB MASP1 MBOAT1 MCM3 MEDAG MFAP4 MFSD6 MGAT5 MKI67 MN1 MTHFD2 MYBL2 MYCN MYCT1 MYH11 MYO5B NCAM1 NCAPG NDRG1 NELL1 NELL2 NETO2 NFASC NFKB2 NID1 NKAIN2 NMNAT2 NOBOX NOLC1 NR4A2 NR4A3 NRCAM NTS OLFM1 OLFM2 OMD OR2L13 PAG1 PALLD PBLD PDE1A PDE5A PGM5 PGPEP1 PHGDH PHYHIPL PITPNM3 PITX1 PKIB PLEKHA6 PLEKHO2 PLPPR4 POSTN PPARG PPP1R3C PRAME PRDM1 PRELP PROX1 PRR5L PRSS23 PRUNE2 PSAT1 PSG1 PSG11 PSG2 PSG3 QPRT RASGEF1B RASL11A RASSF2 RASSF3 RCC2 RDH10 RDH5 RELN RFC3 RFC4 RGCC RGS2 RIDA ROR2 RP1 RPGR RSPO2 RUMY2 SCG2 SCN7A SDC2 SELENOP SEMA3D SEMA3E SESN3 SFRP1 SHANK2 SHISA4 SHISAL1 SHISAL2B SHMT2 SINHCAF SIX3 SKIL SLC16A4 SLC17A6 SLC22A10 SLC25A13 SLC25A27 SLC2A12 SLC3A2 SLC44A5 SLC6A6 SLC7A1 SLC7A5 SLC9A9 SLCO5A1 SNAP25 SNTB1 SNX21 SP8 SPATA18 SPATA20 SPATA6 SPDL1 SPHK1 SPNS1 SPTLC3 SQOR SSH2 SVEP1 SYNPO TBXAS1 TCF4 TEX9 TGFBR3 THBS4 THSD4 TIPARP TMEM100 TMEM158 TMEM217 TMOD1 TMSB15A TNFAIP3 TNFSF4 TOX TP53I11 TPD52 TPD52L1 TPH1 TRAK2 TRIM60 UNC5B VAMP4 VAT1L VCAN VSIR WDR76 XRCC2 XYLT1 ZBTB44 ZWINT
